Gene lists read by software from the paper's tables and supplementary files (Rummagene). Names were converted to human gene symbols, whatever the organism studied; row order is not kept.

Genes (8): ATP5PF, F10, F2, F3, F5, F7, F8, F9
Column: JOCN-34-5157.nxml-TABLE_2-Unnamed_0; JOCN-34-5157.nxml-TABLE_3-Unnamed_0

Paper: PMC12581099
